Gene lists read by software from the paper's tables and supplementary files (Rummagene). Names were converted to human gene symbols, whatever the organism studied; row order is not kept.

Genes (634): SLC22A3, C2CD2L, NT5C2, PDGFC, FARP2, BBC3, GMPS, UBOX5, CLASP1, TP53BP1, STAG1, AGBL1, GCN1, CERT1, KLHL26, NCBP1, SF3B3, ATN1, ZNF746, UBQLN2, RBL2, SUPT5H, PRRX1, KIAA0586, SMARCA1, DDX51, SORCS2, UBQLN4, SMARCC1, NSDHL, KHDRBS1, GIGYF2, MCM2, NOL6, MACF1, N4BP1, CRTC3, HR, EHMT1, ZNF568, FAM168A, ACSF3, TNS1, ZFHX3, P3H2, MLLT6, TTN, TMEM86B, TRMT1, GGA2, TMX4, UNK, TAL2, UVRAG, XAB2, SLC35F6, CNOT1, MED25, GMEB1, PHC1, PCNX1, KMT2C, USP42, DOP1B, MAP4, PYGO1, POLR1G, USP6NL, ZNF777, CCDC6, NBR1, EMC1, TATDN2, TSPOAP1, UBE4B, CRTC2, FBXO10, GDI1, RIPOR2, DDI2, SF3A2, EPC2, AGO4, NOP9, PLPPR2, TMEM97, HMGB3, FBXL14, SMAD4, DROSHA, HNRNPLL, CRKL, TOP3A, HNRNPL, DDX56, NXN, ZNF134, UCP3, GORASP1, PWP2, C8orf58, GPAT4, TRIM8, YLPM1, TGFB3, ZNF609, DDX23, C10orf71, VPS13A, AHDC1, RANBP10, GRAMD4, ATE1, SMG7, WBP11, MTR, PPP6R1, TSPYL2, ZNF324B, VPS39, STAT5A, PLCE1, N4BP2, MAVS, ANKRD54, ZRANB3, PRMT7, TBCD, KPNA6, ZNF79, CCDC9, ELAVL1, CIC, CHPF, FNBP1, DERL1, TCAF1, UBA1, PCM1, ACAP3, INSR, CCDC61, PGM5, C14orf39, CEP250, YTHDF2, MTMR1, MAGI2, FBXW8, VPS13C, ZNF711, SP2, ANK3, VPS72, LRBA, LONRF2, U2AF2, E2F8, GOLGA3, AGAP1, PNRC1, ZC3H4, FTO, SSH2, ZMYND19, CEP89, PRCC, IFT54, MGRN1, KANK1, PACRGL, BACE1, DNMT1, EDC4, ANKRD34A, HENMT1, ERN1, FOSL2, MECP2, TAF15, TAOK3, PITPNA, ZNF543, POPDC1, COPG1, FOXN3, CAPN15, PHF20, IFFO2, DDX20, ABCC1, DHCR24, KIFAP3, TYK2, DCAF1, MOB3A, SCAF1, PPP1R12B, ZFAT, MORC4, DDB1, PELP1, SMARCD1, GTF2I, TCOF1, DDX42, LRP10, EPPK1, IPO8, GLG1, BCAS3, CFAP61, ZHX2, NPRL3, WAPL, CUX1, NELFA, YTHDC1, ULK1, DHX9, TUBGCP2, ZNF324, LTBP3, FBF1, BTBD7, KDELR1, GGA3, RPS6KL1, CHD4, PHF13, TNKS, MATR3, GTF2F1, ACACA, DPF2, HIPK1, KMT2B, UNC13C, ZFYVE26, VPS33A, NUAK1, SUV39H1, BAHCC1, NFIC, SUPT6H, TAF3, OLFM1, SYNPO2L, ABRAXAS1, MLIP, DCTN1, CLOCK, NCOR2, AARS1, ATP9B, SNX29, SF3B4, CSNK1E, DIAPH2, RPTOR, MAST3, PI4KA, WDR46, ZFR, SACS, UGGT1, RCOR1, NPAS2, ZCCHC14, SLC16A5, SNRNP200, DMD, BRPF1, NEK4, LARP1, POM121C, MED15, IGF2R, SPTB, TMEM237, RNF111, RC3H2, NBEAL1, IGSF11, TRAF3IP2, ADD1, USP34, CASC3, EIF4G1, PRPF8, PRRT4, ZNF649, AMDHD2, SIPA1L1, HUWE1, ACOX3, SART3, ZNF517, ATAD2, EPB41, UBE2I, MYO1C, NUP62, NEB, CAMSAP1, WDR20, SLC8A3, ZNF319, POU6F1, UPF1, ATG13, INTS3, ATP6V0A1, BCL6, EXOSC6, PDCD7, EFCAB7, MSH2, BCL9L, ACVR1B, INTS1, MARCHF6, BRPF3, ATG16L1, PRUNE1, PKP2, CEP104, TACC2, SF3A1, TMEM192, TRAPPC10, ALS2, STIM1, ZNF316, PPFIA1, TRIM28, CYB561A3, SRCAP, RADX, SCN4A, PBX1, INTS5, H1-0, LRCH4, VPS37C, DLGAP4, HP1BP3, DIS3L2, MAP1S, PBX3, EP400, ZXDB, PDZD8, SRRT, LIG3, EIF2S3, AATF, RIMS4, BICRA, LRRC14, KLHDC4, SKIC2, LPCAT3, PDS5A, TECPR2, LINGO4, BAZ1B, PRRC2A, KHSRP, SH3PXD2A, SNX25, CTIF, TAF6, SYNM, RMDN3, NFIX, MAPK1, FOXK1, CMTR1, STXBP5, ANKLE2, AP3D1, H1-10, ADNP, SVIL, PFAS, TULP4, CACNA2D2, NSD2, RGP1, ARNT, DHX38, SNRPA, CCAR2, SP4, DHX36, BICD1, ATP1A4, FAM174B, PARD3, ZNF282, SIM1, TMEM94, OBSCN, WASHC2A, TLCD3B, POLG, TERF2, ABCF1, C6orf89, KAT7, THADA, KIAA1958, GTF3C4, KAT6B, HIVEP3, HSPA2, AKAP13, PRX, WIZ, ZNF335, PDE4B, MRTFA, LAMB2, OTUD5, SLC9A7, TBC1D20, NCOA1, KAT5, PBXIP1, XRCC5, PEX26, TIPIN, USP11, DHX16, RGS12, ZC3H18, GATD1, PIP5K1C, C14orf180, RYR1, UBE2E2, MORC2, ZKSCAN2, MSH3, HNRNPD, ZNF653, CLASRP, SAV1, BAHD1, PPP1R13B, ATP11A, RELA, ANP32B, UBAP2, RREB1, MOB1B, TRIM24, MRAS, PLIN4, RDH10, HNRNPUL1, CELSR2, IK, LAMB3, ZDHHC14, ATG2A, PHF2, USO1, AKAP8L, ACADL, FDXR, WDR7, CDC42BPB, PRPF6, MCM3AP, SKAP2, WASHC2C, USP22, NONO, PUM1, ZNF407, FLVCR2, PPIP5K1, TPPP, SFSWAP, SUN1, GTF3C2, MAN2C1, GNL1, NUP93, USP20, NCAPG2, DAG1, VWA7, KCTD1, VPS16, CDC5L, WNK1, CHERP, KCNQ5, GOLM1, BRD1, RFX1, SLAIN1, CEBPA, PHLPP1, YPEL1, CC2D1B, DCAF4, DACT1, PTPN11, HTT, ATRX, SCAF8, UBE2Z, AMBRA1, MTURN, PATZ1, NFATC1, KLF10, NFATC2IP, CLTCL1, AP2B1, TUSC1, TMEM178B, UCP2, JMJD7, COPA, E4F1, CMTM4, CACUL1, RAB23, RNF214, NEK6, RAE1, ZC3H7B, VPS13D, WAC, RAB3GAP2, GID8, FOXRED2, SF3B2, ANKRD27, GSPT2, MARK2, AP5B1, ATP6V1H, NACC2, FBXO32, TMCC3, METTL16, HMGXB4, KDM4B, HDAC6, SAFB, BIRC6, ZFP41, RADIL, CPSF1, ZNF574, PEX6, IGFBP5, CASZ1, SLTM, ASCC3, CHRNA1, LIMCH1, TDRKH, TBCC, TRAPPC9, ILK, FEZ2, DYNC1H1, RPS6KA5, OBSL1, SMG6, MAN2A1, VPS18, PDPK1, WDR81, HELZ, KIAA0930, SLC1A4, PPP1R10, RORC, HABP4, NEU3, CNOT4, ZMYND11, NFRKB, ZNF385C, NAF1, ARFGAP2, LIG1, MCM7, ATRN, HDAC5, AKAP6, RPRD1B, ABL1, ASH1L, BLTP3A, GTF2IRD1, ASPNAT, GNL3L, OTULIN, PLEC, UBE2O, YY1AP1, REPS1, ORMDL3, LMO7, SMC1A, PARM1, RBFOX1, FIP1L1, ZNF689, RNF216, TTLL5, DDX46, ICE1, FREM2, TTI1, MLYCD, KANSL1, ZNF416, MED12, VPS53, PHRF1, CDK5RAP2, HIRA, DAPK2, GLYR1
Column: aging-12-102653-s004..xlsx-M41-Corresponding_approved_gene_symbol
Caption: muscle (Figure 1). Lists of all genes comprising each module can be viewed in **Supplementary Table 1**

Genes (635): IK, PWP2, PPP1R10, ZFP41, VPS37C, MRAS, NFATC1, NFIC, CAMSAP1, ANKRD34A, PPP6R1, EHMT1, TRAPPC9, TSPOAP1, CCDC9, ZC3H4, RADIL, NOL6, ZMYND11, HABP4, AATF, RELA, UBE2I, ICE1, NCOR2, SF3A1, RPTOR, UGGT1, HUWE1, IPO8, OLFM1, CASZ1, MCM2, PHLPP1, LARP1, SVIL, SNX29, DDX23, EFCAB7, SMG7, DDX20, ZC3H7B, FTO, MORC4, TUBGCP2, RADX, GTF3C2, CRTC3, BAZ1B, KLHDC4, PKP2, KANSL1, NT5C2, TGFB3, CACNA2D2, TACC2, DCAF1, MAVS, FIP1L1, CEP250, RAB23, PRCC, SAFB, TRMT1, SMG6, DERL1, VPS33A, NEK6, MCM3AP, BTBD7, NFIX, MLLT6, TNKS, ATG13, CHPF, GLG1, MLYCD, AMBRA1, GID8, PELP1, OTUD5, SLC1A4, TCOF1, SMAD4, SMARCA1, SYNM, E2F8, YTHDF2, HNRNPUL1, CEP104, DMD, SLTM, BCAS3, INTS1, SACS, CC2D1B, KDELR1, SNX25, GSPT2, OBSL1, CASC3, FNBP1, TMCC3, PACRGL, GNL3L, ZNF649, FBF1, RANBP10, PRPF8, TPPP, HNRNPL, USP42, CLTCL1, TATDN2, PCNX1, ULK1, KIAA0930, WDR7, ATP11A, SMARCD1, TMEM97, TSPYL2, MAGI2, ANP32B, ELAVL1, EP400, VPS72, TDRKH, ADNP, C10orf71, UBQLN4, TYK2, JMJD7, TAF3, MSH3, VPS16, NFRKB, ACAP3, KHSRP, KLHL26, COPA, MTMR1, MCM7, HDAC6, PBX1, SLC16A5, C14orf39, SF3B4, ZNF777, ACOX3, ZXDB, CHERP, AMDHD2, TLCD3B, UCP2, RAB3GAP2, C2CD2L, PHF2, DLGAP4, AGO4, GIGYF2, RCOR1, DROSHA, RNF216, EIF2S3, PDZD8, RREB1, FOSL2, UNC13C, VPS53, RPS6KL1, LRRC14, GNL1, DHX9, CHRNA1, ZNF711, PEX26, NELFA, UBOX5, ANKLE2, USP20, PTPN11, USP34, BRPF1, PRPF6, PARM1, KMT2C, UBE4B, CACUL1, TRAPPC10, N4BP2, GORASP1, SFSWAP, FREM2, TMEM94, CHD4, PPIP5K1, GDI1, ZNF335, PBXIP1, KAT5, CIC, POLG, UBAP2, SLAIN1, REPS1, ABRAXAS1, RNF214, ANK3, ACSF3, PPP1R12B, INTS5, AHDC1, ZCCHC14, EMC1, BIRC6, FLVCR2, LIG3, ZRANB3, DDB1, TBC1D20, DHX38, XAB2, WDR81, ZNF653, SUPT5H, TNS1, HNRNPD, ZNF319, CNOT4, SLC9A7, GMEB1, EPB41, SNRNP200, NCAPG2, SKAP2, FEZ2, ATP9B, BRD1, SMC1A, SLC22A3, RPRD1B, PRRT4, MSH2, NXN, ABL1, SIM1, GATD1, HIPK1, OTULIN, SP4, ABCC1, SUPT6H, ZNF689, SART3, STIM1, AARS1, RBL2, EPPK1, EIF4G1, USP22, FBXW8, IFFO2, MED15, YPEL1, FBXL14, UBA1, TRIM24, LRCH4, KAT6B, PRUNE1, RIMS4, KPNA6, ATG2A, UVRAG, MYO1C, USP11, TAL2, CNOT1, PFAS, AGBL1, POM121C, WAPL, DDI2, TMX4, MOB1B, SMARCC1, NPRL3, HENMT1, WASHC2A, LRP10, ACACA, IGSF11, GOLGA3, YY1AP1, BAHD1, RNF111, HDAC5, UPF1, CDC42BPB, VWA7, HP1BP3, FDXR, ADD1, ATN1, MED25, ZNF609, U2AF2, NUAK1, CLOCK, SCAF1, DYNC1H1, TP53BP1, ATRX, SLC35F6, STAG1, KDM4B, UNK, MAP4, FBXO32, ZNF416, UBE2O, NFATC2IP, ZNF568, TAF15, NEB, LINGO4, ZC3H18, CMTM4, SRCAP, H1-10, DPF2, ASH1L, MORC2, RC3H2, ASPNAT, WNK1, ZKSCAN2, HIRA, UCP3, MED12, RFX1, MAP1S, ALS2, ZFHX3, NAF1, SKIC2, MARCHF6, ATE1, CLASRP, TRIM8, BICD1, WDR20, KCTD1, VPS39, ANKRD27, PLPPR2, PHC1, CLASP1, ATAD2, ZNF324, ASCC3, HTT, NEU3, NBEAL1, DDX51, BACE1, ZFR, PUM1, ZNF79, HMGB3, WASHC2C, BLTP3A, LPCAT3, GPAT4, RPS6KA5, TUSC1, ILK, SORCS2, RGP1, CRTC2, THADA, INSR, SF3A2, CEP89, ZNF407, MGRN1, KHDRBS1, PIP5K1C, GCN1, AKAP13, PRMT7, AGAP1, POPDC1, TTI1, AP5B1, YLPM1, SNRPA, IGFBP5, PRX, CYB561A3, WBP11, SAV1, PARD3, DAPK2, ATP6V1H, WDR46, DACT1, ZNF746, SSH2, FARP2, DHX36, USO1, TOP3A, MARK2, VPS13D, KCNQ5, LIG1, SP2, SCAF8, AP3D1, PEX6, ACVR1B, MTURN, FOXK1, LAMB2, PRRC2A, TMEM178B, SUV39H1, NOP9, ZNF282, MTR, GTF3C4, NSDHL, MAN2C1, SLC8A3, STAT5A, PHRF1, WAC, STYXL2, PRRX1, ZNF385C, AKAP8L, HIVEP3, MECP2, RGS12, CRKL, TBCC, C14orf180, LTBP3, LMO7, AKAP6, GRAMD4, ANKRD54, TAOK3, CDC5L, IFT54, ZMYND19, NACC2, SH3PXD2A, DIAPH2, STXBP5, HELZ, ACADL, CELSR2, ZNF324B, ARNT, NCBP1, BAHCC1, GTF2IRD1, NUP93, ORMDL3, MATR3, PHF20, CCDC6, KIAA0586, CSNK1E, TMEM86B, SRRT, TMEM237, N4BP1, OBSCN, SIPA1L1, TBCD, ZFAT, KIFAP3, KMT2B, VPS13A, CTIF, ZNF134, PYGO1, PPP1R13B, MAN2A1, TTLL5, MOB3A, EPC2, CDK5RAP2, C6orf89, CCDC61, CPSF1, CAPN15, DAG1, BCL9L, NPAS2, NONO, NBR1, EDC4, ATP1A4, PLEC, LRBA, GGA2, MACF1, P3H2, SUN1, METTL16, CCAR2, AP2B1, ABCF1, E4F1, BCL6, ZHX2, LONRF2, FOXRED2, CUX1, KIAA1958, KANK1, CEBPA, TRAF3IP2, TERF2, GGA3, ZDHHC14, SF3B3, MRTFA, PITPNA, HR, GMPS, PDS5A, RDH10, BRPF3, BICRA, NCOA1, MAST3, UBQLN2, HSPA2, CMTR1, TAF6, PI4KA, FAM174B, TTN, TRIM28, PDE4B, YTHDC1, DCTN1, SPTB, HMGXB4, CERT1, SYNPO2L, DCAF4, GOLM1, DHCR24, VPS18, BBC3, RYR1, WIZ, PHF13, TMEM192, TIPIN, PGM5, MLIP, DDX56, LIMCH1, PNRC1, DOP1B, TCAF1, EXOSC6, GLYR1, SF3B2, MAPK1, FOXN3, TULP4, RBFOX1, CFAP61, PBX3, NEK4, ATP6V0A1, POU6F1, PDCD7, PDPK1, PLIN4, ATG16L1, ATRN, XRCC5, PLCE1, RAE1, DDX46, RMDN3, RORC, DIS3L2, PATZ1, FAM168A, IGF2R, VPS13C, PPFIA1, ZNF316, ZNF517, GTF2I, PDGFC, ZNF574, RIPOR2, NSD2, KLF10, KAT7, DNMT1, USP6NL, TECPR2, ZNF543, COPG1, DDX42, C8orf58, PCM1, INTS3, POLR1G, ARFGAP2, SCN4A, GTF2F1, DHX16, UBE2E2, HNRNPLL, LAMB3, NUP62, ERN1, UBE2Z, H1-0, ZFYVE26, FBXO10
Column: aging-12-102653-s004..xlsx-M41-Associated_HGNC_ID; aging-12-102653-s004..xlsx-M41-Associated_Ensembl_ID
Caption: muscle (Figure 1). Lists of all genes comprising each module can be viewed in **Supplementary Table 1**

Genes (90): ASXL1, ENPEP, ZNF280C, ITPKB, ZFC3H1, YES1, PAPOLB, SEC22B, DDX5, CLCN5, DDIT3, SRSF1, ZNF12, FHIP2A, ZBED5, ZSWIM6, AQR, SNRK, BMP6, PTPN2, NFAT5, CD164, SRSF2, TMEM33, PDLIM4, TNFRSF10B, SRSF10, SLC39A10, CDKL5, ITGB1, FAM13B, STARD13, PXYLP1, DISP1, TFPI2, ZNF805, CDC50A, PNRC2, RAP1B, QTRT2, ZNF783, PTGER4, CYRIA, UBE2J1, CMKLR1, SLC1A1, CHD1L, CREB3L2, KDM5B, TRAF6, MAGT1, STOM, SFPQ, SLC9B2, C5orf24, ANKRD50, ITIH4, ZEB2, SGPP1, S1PR3, RBM12B, NPIPB11, SRSF6, WASF2, GNG12, NPIPB4, DTX4, FERMT2, CTNNB1, MYO10, TTPAL, TM9SF3, LBR, PRELID3B, LRCH3, TCERG1, WARS1, DUSP6, EPHA2, NPIPB3, NPIPB5, WRN, WDR36, RIMKLB, SMAD5, VEGFA, FLVCR1, STX3, ASAP1, FMNL2
Column: aging-12-102653-s004..xlsx-M42-HGNC_gene_symbol; aging-12-102653-s004..xlsx-M42-Corresponding_approved_gene_symbol; aging-12-102653-s004..xlsx-M42-Associated_HGNC_ID
Caption: muscle (Figure 1). Lists of all genes comprising each module can be viewed in **Supplementary Table 1**

Genes (89): ANKRD50, DUSP6, ITGB1, C5orf24, PTPN2, ZNF805, TMEM33, PTGER4, GNG12, SLC39A10, NPIPB4, EPHA2, KDM5B, CHD1L, SLC9B2, PAPOLB, TCERG1, FMNL2, TRAF6, WDR36, DDIT3, ITIH4, DISP1, TM9SF3, WARS1, CREB3L2, WASF2, PNRC2, TTPAL, SRSF2, S1PR3, FERMT2, FLVCR1, RAP1B, LRCH3, ASAP1, VEGFA, MAGT1, SRSF6, ZBED5, CDKL5, SMAD5, LBR, PRELID3B, NPIPB11, TNFRSF10B, ZSWIM6, CMKLR1, BMP6, WRN, SFPQ, SRSF1, FAM13B, PDLIM4, CYRIA, SLC1A1, CDC50A, QTRT2, SRSF10, PXYLP1, SNRK, MYO10, ZNF12, ZNF280C, STARD13, CD164, FHIP2A, SEC22B, CTNNB1, CLCN5, ASXL1, STX3, TFPI2, STOM, DDX5, RIMKLB, ENPEP, ZFC3H1, ZNF783, YES1, RBM12B, NPIPB5, NFAT5, ITPKB, UBE2J1, DTX4, AQR, SGPP1, ZEB2
Column: aging-12-102653-s004..xlsx-M42-Associated_Ensembl_ID
Caption: muscle (Figure 1). Lists of all genes comprising each module can be viewed in **Supplementary Table 1**

Genes (204): TK1, PTGFRN, FKBP14, CETN2, PCOLCE, SMIM29, RECQL4, TAF1B, MVP, PTGFR, COL18A1, SELENOM, SPON2, FSCN1, TSPAN9, LMF2, ADAMTS2, OSTM1, HS2ST1, CERCAM, TUBG2, CKAP4, EXT1, P3H3, ZNF583, COL1A2, AIG1, RTL8A, RUFY1, OSBPL10, CHTF18, RRBP1, PRR13, LACC1, SSR4, MEX3D, RHNO1, ACTB, RAP1GDS1, LGMN, ADAMTS7, PANK2, DCLRE1B, TRIM26, PPP4R1, S100A6, LOXL1, IKBKG, PLOD3, TIMELESS, PCSK7, SRPX, NAGA, ADA2, TMEM176A, STMN3, PITPNM2, PTPRJ, TOP1MT, HSD3B7, FUCA2, HEXA, PPARGC1B, JAZF1, NECTIN1, TMED3, BBS9, TYMP, CIB1, PAXX, SFI1, TGFB1, GALNS, NAGK, CD99, BGN, C1QTNF3, RACGAP1, FAM174C, SEL1L, PCNX3, CLPTM1L, SRD5A3, WHR1, CAVIN3, SLC35H1, FAM20A, POFUT4, MAPK3, TTYH3, STING1, CHRD, FKBP10, ARHGAP4, MMP14, CNPY3, THY1, P4HA2, ARAP1, TLNRD1, TRIM47, CFB, KCNAB2, CCDC80, EXT2, STAB1, KIF3B, PLEKHG4, COL5A1, TNFAIP2, CREB3L1, COL6A1, ABHD12, EBP, S100A10, CD276, TUBB, MAN2B1, CLSTN3, RAB13, BET1L, BMF, LRRC45, STK16, TPPP3, ERICH1, PABPC3, SH3BGRL3, CTSZ, CYBC1, TAPBP, LUM, ALDH16A1, SHC1, ZWILCH, SURF4, COL3A1, CABIN1, COL6A2, GLMP, PTMS, INF2, COL6A3, GLB1, ACTG1, ALPK1, MAGI3, TRIOBP, CDH11, NRSN2, SGSH, OLFML3, CPNE2, IFFO1, EMILIN1, ST6GAL1, EML6, SLC25A24, CALR, MBOAT7, ALDH3B1, WDR45B, NHERF1, MRC2, SPATC1L, PXDNL, ARRB2, PHF7, TPP1, SH3PXD2B, AGRN, ECM1, CHFR, BAX, RCN3, MXRA5, GPX8, PDIA4, PRAF2, VKORC1, FKBP9, CHPF2, PGLS, SCARF2, SLC75A1, NFATC4, ARSA, AGBL5, COL1A1, FGD1, ASL, ITGA3, CYB561, CBX6, RABIF, PABPC1, C1RL, SIGLEC1, VCAN, TMEM231, NID1, ELN, SLC25A6, KNOP1
Column: aging-12-102653-s004..xlsx-M43-HGNC_gene_symbol; aging-12-102653-s004..xlsx-M43-Corresponding_approved_gene_symbol
Caption: muscle (Figure 1). Lists of all genes comprising each module can be viewed in **Supplementary Table 1**

Genes (205): PHF7, PDIA4, SELENOM, PXDNL, CPNE2, FGD1, TMEM231, ECM1, IFFO1, RTL8A, KCNAB2, PAXX, BAX, ZNF583, LACC1, COL6A1, MAN2B1, LGMN, SURF4, CABIN1, TNFAIP2, HSD3B7, TMED3, TPPP3, COL18A1, TUBB, TMEM176A, COL1A1, PCSK7, CLPTM1L, PTGFR, S100A10, OSBPL10, SH3BGRL3, CYB561, BBS9, IKBKG, TUBG2, LUM, RECQL4, NECTIN1, POFUT4, SSR4, ARSA, C1RL, PRAF2, PLEKHG4, PPARGC1B, MRC2, RCN3, CHPF2, SLC75A1, EMILIN1, FSCN1, PTGFRN, RRBP1, CDH11, WHR1, TK1, NAGK, STAB1, SEPTIN2, ADAMTS7, COL6A2, TOP1MT, JAZF1, SIGLEC1, GALNS, MEX3D, P4HA2, SLC35H1, CKAP4, TRIM26, CHTF18, BET1L, COL1A2, EXT1, ASL, SFI1, TIMELESS, TSPAN9, NHERF1, FKBP10, VKORC1, MBOAT7, CALR, NRSN2, ST6GAL1, LOXL1, PGLS, GPX8, SLC25A24, KIF3B, CTSZ, HEXA, MVP, OSTM1, CCDC80, ERICH1, CD276, ACTB, TPP1, CHFR, TGFB1, RAP1GDS1, TRIOBP, CREB3L1, AIG1, SH3PXD2B, PANK2, SPON2, THY1, TYMP, TAPBP, PTMS, CAVIN3, PTPRJ, CNPY3, PABPC1, CBX6, RABIF, EXT2, STK16, ALPK1, PLOD3, ADAMTS2, ALDH3B1, CD99, GLB1, CETN2, RHNO1, FUCA2, VCAN, PPP4R1, INF2, AGRN, ALDH16A1, CERCAM, EML6, NAGA, SRD5A3, RAB13, MXRA5, CIB1, TTYH3, S100A6, CYBC1, BGN, PCOLCE, PITPNM2, SHC1, FAM174C, SCARF2, WDR45B, STING1, COL3A1, ITGA3, ARAP1, EBP, PRR13, FAM20A, ABHD12, C1QTNF3, MAGI3, PCNX3, KNOP1, CFB, OLFML3, LMF2, TAF1B, SLC25A6, BMF, GLMP, MMP14, DCLRE1B, NID1, ELN, LRRC45, SEL1L, ZWILCH, TRIM47, CHRD, ADA2, RUFY1, STMN3, ACTG1, SGSH, COL5A1, CLSTN3, MAPK3, SRPX, PABPC3, AGBL5, NFATC4, ARRB2, P3H3, SMIM29, RACGAP1, SPATC1L, FKBP14, ARHGAP4, FKBP9, HS2ST1, COL6A3, TLNRD1
Column: aging-12-102653-s004..xlsx-M43-Associated_HGNC_ID; aging-12-102653-s004..xlsx-M43-Associated_Ensembl_ID
Caption: muscle (Figure 1). Lists of all genes comprising each module can be viewed in **Supplementary Table 1**

Genes (39): RPS8, JAKMIP3, RHOD, DNLZ, RPS5, RPL28, ERGIC3, TAF12, TRMT112, RPS15, YIPF1, GSTP1, RPL13A, RPL12, RPS2, SSR2, RPSA, HNRNPA1L2, RPSA2, RPL10, C19orf53, RNASEH2B, JAGN1, CSMD3, LSM7, RPL10A, UTP18, ZNF575, RPS9, NME2, RPL19, RPL7A, HOPX, RPL18A, RPS4X, RPL18, RACK1, SYF2, PRDX4
Column: aging-12-102653-s004..xlsx-M44-HGNC_gene_symbol; aging-12-102653-s004..xlsx-M44-Corresponding_approved_gene_symbol; aging-12-102653-s004..xlsx-M44-Associated_HGNC_ID
Caption: muscle (Figure 1). Lists of all genes comprising each module can be viewed in **Supplementary Table 1**

Genes (38): RPS15, TAF12, LSM7, RPS4X, SSR2, RACK1, RPL7A, RPL18A, RHOD, RPL19, JAKMIP3, RPL12, RPSA, RPS9, RPL10, JAGN1, RPL28, NME2, SYF2, CSMD3, PRDX4, RPS5, RPS8, DNLZ, RNASEH2B, C19orf53, RPL13A, UTP18, RPL18, HNRNPA1L2, RPL10A, YIPF1, RPS2, HOPX, TRMT112, ERGIC3, ZNF575, GSTP1
Column: aging-12-102653-s004..xlsx-M44-Associated_Ensembl_ID
Caption: muscle (Figure 1). Lists of all genes comprising each module can be viewed in **Supplementary Table 1**

Genes (72): APLP2, NRROS, SPNS2, LAMB1, GANAB, MICAL1, CYTH3, COLGALT1, PML, TCN2, ZNF117, EML3, ARHGEF1, PGAM4, PHLDB1, MYD88, TACC3, DONSON, ANKRD13D, ENG, PRXL2B, VWA1, ERF, UBXN11, CBFA2T3, RRAS, DEF8, SPARC, PXDN, DCHS1, MTMR12, IL33, CRIP2, FMNL1, ELOVL1, NPC2, B3GAT3, IGFBP7, MTA2, P3H1, TRIM25, TMEM176B, SLC2A10, PIEZO1, EHD4, PHETA2, GGT5, KIRREL1, COL5A2, HDAC7, CHST14, MYO9B, PTPN6, IKBIP, RPL3, GNAI2, LAMA4, MGAT3, LPCAT1, EHD2, ETV6, L3HYPDH, SPTAN1, IGFBP4, CTHRC1, SP100, MAP3K11, SLC12A7, BMP1, KCTD10, CD109, PDIA5
Column: aging-12-102653-s004..xlsx-M45-HGNC_gene_symbol; aging-12-102653-s004..xlsx-M45-Corresponding_approved_gene_symbol; aging-12-102653-s004..xlsx-M45-Associated_HGNC_ID
Caption: muscle (Figure 1). Lists of all genes comprising each module can be viewed in **Supplementary Table 1**

Genes (71): LPCAT1, BMP1, VWA1, PGAM4, SPTAN1, DEF8, TCN2, UBXN11, DCHS1, NPC2, PIEZO1, TRIM25, LAMB1, PHLDB1, RPL3, SLC2A10, GNAI2, PDIA5, MICAL1, IL33, P3H1, ANKRD13D, MTMR12, TMEM176B, SP100, COL5A2, LAMA4, CHST14, MYO9B, L3HYPDH, PRXL2B, HDAC7, FMNL1, DONSON, TACC3, PHETA2, GGT5, IGFBP7, CYTH3, IKBIP, B3GAT3, MAP3K11, ETV6, IGFBP4, PTPN6, PXDN, CRIP2, APLP2, SLC12A7, KIRREL1, RRAS, EHD2, SPARC, ARHGEF1, COLGALT1, MTA2, PML, CBFA2T3, EHD4, NRROS, ENG, SPNS2, ELOVL1, CD109, GANAB, EML3, CTHRC1, MYD88, MGAT3, KCTD10, ERF
Column: aging-12-102653-s004..xlsx-M45-Associated_Ensembl_ID
Caption: muscle (Figure 1). Lists of all genes comprising each module can be viewed in **Supplementary Table 1**

Genes (21): PIK3CD, MYO1F, LYZ, RASSF2, SAMD9, AKNA, LCP1, NLRC3, ARHGAP30, LAPTM5, LYN, PTPRC, ITGB2, HCLS1, GPSM3, MPEG1, CYTH4, CTSS, CSF2RB, CORO1A, SPI1
Column: aging-12-102653-s004..xlsx-M46-HGNC_gene_symbol; aging-12-102653-s004..xlsx-M46-Corresponding_approved_gene_symbol; aging-12-102653-s004..xlsx-M46-Associated_HGNC_ID; aging-12-102653-s004..xlsx-M46-Associated_Ensembl_ID
Caption: muscle (Figure 1). Lists of all genes comprising each module can be viewed in **Supplementary Table 1**

Genes (68): SHQ1, NT5DC2, DAB2, KIFC3, ZMPSTE24, FTL, MSC, S100A11, TUBB6, FXYD5, CLIC1, BACE2, RPL22L1, PPP1R13L, SEPTIN10, TIMP1, EFHD2, CARD6, DNAJC1, RAI14, ACOT7, ELF4, DPY19L1, SHKBP1, ZNF410, TAGLN2, CMIP, ASAH1, DNAJB11, FUT4, CNDP2, LHFPL2, YWHAZ, MXRA7, SERPINB1, PTMA, PPIA, CYFIP1, CD151, ODF2, S100A16, SLC52A2, CDC42, ACTR2, MYO1D, KLHL2, COTL1, DRAM1, MYO1E, EMP3, AMPD2, HAPLN3, TPBG, STMN1, MYDGF, SHISA5, PEA15, DYNC1I2, IL4R, LOXL2, CFL1, PFKP, ANXA5, PPIB, CYP51A1, KDELR2, TUBA1A, PDIA3
Column: aging-12-102653-s004..xlsx-M47-HGNC_gene_symbol; aging-12-102653-s004..xlsx-M47-Corresponding_approved_gene_symbol; aging-12-102653-s004..xlsx-M47-Associated_HGNC_ID; aging-12-102653-s004..xlsx-M47-Associated_Ensembl_ID
Caption: muscle (Figure 1). Lists of all genes comprising each module can be viewed in **Supplementary Table 1**

Genes (86): TKT, GAS7, RAB32, PARVA, RFX2, AK4, ATL3, PRKCD, LSP1, TMEM208, FERMT3, PLCG2, RAB31, GALNT16, RHBDF1, BCL2L1, THG1L, PRICKLE1, GLIPR1, ECE1, CMTM3, MAN1A1, CHMP4A, PCDH18, FGR, CAP1, CAVIN1, ATP8B2, PTGR1, TMEM248, SLC12A4, TGFBI, NBPF26, COL12A1, CAMK1D, FLNA, MEDAG, CDC42EP2, SPOCK1, SRPX2, TGFBR2, PLEKHO2, VGLL3, JAM3, MYOF, CRIP1, TGFB1I1, SH3D19, PI4K2B, AOX1, MYADM, ARF3, DEPP1, ITGA9, XYLT1, POGLUT3, CBLB, LRRC58, ELOVL5, IGF2BP2, NPHP4, PIP4K2A, PLOD2, EMP1, ACKR1, CELF2, ANXA1, IL17RA, LYVE1, SLC26A2, BMPR2, ACTN1, CNN3, HIVEP1, CALHM2, LCMT2, GLIPR2, TMC6, NOTCH2, PNMA1, AKAP12, STAT6, AFAP1, ENPP1, PCSK6, FADS1
Column: aging-12-102653-s004..xlsx-M48-HGNC_gene_symbol; aging-12-102653-s004..xlsx-M48-Corresponding_approved_gene_symbol; aging-12-102653-s004..xlsx-M48-Associated_HGNC_ID; aging-12-102653-s004..xlsx-M48-Associated_Ensembl_ID
Caption: muscle (Figure 1). Lists of all genes comprising each module can be viewed in **Supplementary Table 1**

Genes (205): GHDC, MTMR4, TOP3B, LDLRAP1, PRR14, BTN2A1, ZNF180, ACBD4, ALG9, SSH3, WDR73, PCED1A, ZNF740, NPIPA7, MBD6, TTC9C, GIGYF1, SIN3B, ARFGAP1, ZNF23, ZNF549, MKS1, ENGASE, GM2A, ZIK1, ZNF260, FBXL6, FBXL20, MAN1B1, CSTF1, PTCH1, CEP192, GIT2, ZNF615, WDR6, ZNF490, STRADA, SLC67A2, ZNF500, GOLGA1, ZSCAN29, ZNF577, PALB2, TRAPPC14, CRAMP1, LTO1, CAD, ALKBH6, FAM193B, LRRC37B, EXOSC10, CEP164, PGBD1, PNMT, ANKFY1, SPHK2, TNRC6A, IP6K2, ZNF594, INTS9, RAB2B, PIGG, R3HCC1L, TRIM65, FAM120B, EHMT2, ANKS6, UBN2, NAA40, ZNF212, RAD9A, SMARCD2, RNF26, ATP6V1A, ACTR5, DOLK, ZC3H10, ZDHHC8, PHF23, ATF6B, LZTS2, PRR14L, ATXN2L, POLM, RBM22, NPIPA5, CPLANE1, SIGMAR1, MDC1, PHF21A, ZNF596, SMARCE1, PPP1R3D, NPIPA2, RFT1, ZKSCAN4, C1orf35, ZSWIM1, CBFA2T2, HERPUD2, ZNF846, ERLIN2, NCOA6, RUSF1, AKAP17A, NPIPA1, WASHC1, DDB2, YJU2B, ZSCAN32, PIDD1, DXO, CENPT, LOC102724250, TEPSIN, WFS1, CUL9, ZFP30, EXD3, PLA2G6, ZNF558, RNF40, PPOX, AAAS, ZNF446, MEN1, LCOR, IP6K1, ZBTB48, ZNF227, ZNF580, BRAT1, CXXC1, IFT140, MOGS, CYP4X1, RBM43, MAPKBP1, NBPF1, ZNF182, PNPLA7, NPIPA3, INO80E, RBAK, MTA3, ABCC10, JADE2, ZNF585B, ZNF350, APPBP2, GALC, ADAMTS13, ABCA7, KMT5C, FADD, ZNF671, ZNF75A, ZNF607, FKBP15, MED22, ATP7B, UNKL, QTRT1, S100PBP, ZNF862, ZNF561, DOLPP1, EDRF1, TYSND1, ZNF418, AGK, ANGEL2, RTL10, SEMA3F, DHRS1, GGNBP2, CTC1, TK2, HSF4, ZNF225, TRPM4, ASB7, SLC35E2B, POC5, SIX5, SPPL2B, SETDB1, HPS4, DPAGT1, ABCA1, TUBGCP6, MAN1C1, XYLT2, KMT2A, CIRBP, TRPV1, NSD3, ALKBH4, TMEM209, TMEM39B, NPIPA8, PYGO2, SLC36A2, CDAN1, MINK1
Column: aging-12-102653-s004..xlsx-M49-HGNC_gene_symbol
Caption: muscle (Figure 1). Lists of all genes comprising each module can be viewed in **Supplementary Table 1**

Genes (204): C1orf35, ASB7, MEN1, CIRBP, SEMA3F, AKAP17A, KMT2A, ZDHHC8, SMARCD2, ZC3H10, ALKBH4, FAM193B, ZSCAN32, ZNF446, ZNF549, RFT1, POC5, JADE2, TRIM65, ZNF23, ZNF594, MINK1, MAN1C1, LDLRAP1, ATXN2L, NPIPA5, RAB2B, ADAMTS13, NBPF1, SIN3B, NPIPA3, TRPM4, CAD, ALKBH6, ZNF596, WFS1, TMEM39B, AAAS, MOGS, SSH3, RUSF1, TEPSIN, GHDC, ACTR5, RNF40, LZTS2, UNKL, UBN2, KMT5C, ATP6V1A, ZNF607, IP6K2, SLC67A2, SPPL2B, TOP3B, NPIPA8, TK2, ZNF500, MTMR4, ZNF558, ACBD4, RBM22, ZNF227, TRAPPC14, WDR73, GM2A, NPIPA2, MDC1, CEP192, PRR14, YJU2B, WASHC1, PTCH1, PALB2, MBD6, ABCA7, MED22, S100PBP, LTO1, ATF6B, CBFA2T2, EDRF1, FBXL20, FAM120B, PHF21A, PHF23, R3HCC1L, AGK, ZNF212, ZNF260, PIDD1, CRAMP1, ANKFY1, STRADA, RBAK, ENGASE, TRPV1, DDB2, MAPKBP1, SLC35E2B, CSTF1, HSF4, EXOSC10, ZNF740, CYP4X1, NCOA6, LRRC37B, PRR14L, CDAN1, NPIPA1, NPIPA7, CEP164, ARFGAP1, ZNF671, ATP7B, SLC36A2, APPBP2, ZSCAN29, ZNF580, PGBD1, ANKS6, RTL10, PNPLA7, PIGG, CPLANE1, TNRC6A, ZNF585B, PYGO2, HPS4, TTC9C, PLA2G6, PPOX, MAN1B1, ZNF862, POLM, GOLGA1, ZNF225, INO80E, ZNF418, ZNF577, ALG9, TYSND1, SETDB1, DOLK, DXO, ZNF490, WDR6, FADD, ZNF615, IP6K1, SIGMAR1, QTRT1, EXD3, NSD3, SPHK2, XYLT2, CENPT, GIGYF1, RNF26, SMARCE1, DPAGT1, DHRS1, PNMT, ZIK1, ANGEL2, FKBP15, ZNF846, PCED1A, TMEM209, INTS9, IFT140, PPP1R3D, ABCC10, GALC, EHMT2, ZNF350, ZSWIM1, TUBGCP6, ZNF180, ERLIN2, CTC1, ABCA1, GIT2, HERPUD2, ZFP30, LCOR, DOLPP1, CXXC1, MTA3, CUL9, RAD9A, ZBTB48, NAA40, RBM43, ZNF561, BRAT1, FBXL6, BTN2A1, GGNBP2, ZNF182, SIX5, ZNF75A, ZKSCAN4, MKS1
Column: aging-12-102653-s004..xlsx-M49-Corresponding_approved_gene_symbol; aging-12-102653-s004..xlsx-M49-Associated_HGNC_ID; aging-12-102653-s004..xlsx-M49-Associated_Ensembl_ID
Caption: muscle (Figure 1). Lists of all genes comprising each module can be viewed in **Supplementary Table 1**

Genes (55): CCDC3, ZMYM2, HERC2, SETD1A, NACA, ZZEF1, SERINC3, RERE, SETD2, DHX8, ZNF70, RAD50, ARHGEF11, SEC24C, PPM1L, NCOR1, SETX, SYNRG, SEC16A, EP300, PDS5B, UBR4, LOXL4, POM121, MIA3, TLN1, MSL2, TPR, CREBBP, IPO9, NEO1, SKI, JADE1, PRKDC, TSPYL4, SIDT2, LRRK2, EPG5, TINF2, VPS13B, KMT2D, ZNF608, WWP2, GBF1, BPTF, ARHGEF7, PTPN23, TUT7, MSH6, ATG2B, ANKRD11, SZT2, PKD1, HCFC1, KDM2A
Column: aging-12-102653-s004..xlsx-M50-HGNC_gene_symbol; aging-12-102653-s004..xlsx-M50-Corresponding_approved_gene_symbol; aging-12-102653-s004..xlsx-M50-Associated_HGNC_ID; aging-12-102653-s004..xlsx-M50-Associated_Ensembl_ID
Caption: muscle (Figure 1). Lists of all genes comprising each module can be viewed in **Supplementary Table 1**

Genes (58): TSPAN3, DNAJC21, CLIC5, BLVRA, POLB, OLA1, MMGT1, SEC23A, CCDC25, FBXL17, RIOK3, HSPB2, PLAA, KARS1, RAB6D, CUL5, NAA30, CRPPA, EIF4E3, SETD3, KCMF1, UFSP2, FXR1, CCDC47, DCAF6, HINT3, STRAP, VEZT, ARPC2, ZNF354C, YME1L1, CACNA2D1, TRDN, FGF13, PRKN, UBR3, GUF1, RPAP3, KTN1, TAB2, RABEP1, CSDE1, RRM2B, COP1, PPM1A, MAPKAPK5, SETD7, TOMM20, SNX13, NRDC, STAC3, DYNC1LI1, SRRD, SENP2, NDRG2, KAT2B, BTBD6, CNNM3
Column: aging-12-102653-s004..xlsx-M51-HGNC_gene_symbol; aging-12-102653-s004..xlsx-M51-Corresponding_approved_gene_symbol; aging-12-102653-s004..xlsx-M51-Associated_HGNC_ID; aging-12-102653-s004..xlsx-M51-Associated_Ensembl_ID
Caption: muscle (Figure 1). Lists of all genes comprising each module can be viewed in **Supplementary Table 1**

Paper: PMC6977671 (part 7 of 10)
